Paper: PMC7284467
Source: Rummagene, which extracts columns of genes from supplementary tables. Genes are given as human symbols even where the study used another organism, and not in the table's order.

Column: nutrients-12-01476.nxml--Nearest_Gene
Caption: mQTL were associated with concentrations of 18 metabolites, 15 of which are lipid metabolites (**Table 6**)  Overlap among dietary metabolite quantitative trait loci and prior genome-wide association study risk loci.1FADS1-2CSNK1G3FADS2SLCO1B1PRODHPHGDHSYNE2APOA1/C3/A4/A5
Genes (6): CSNK1G3, PRODH, SYNE2, SLCO1B1, FADS2, PHGDH
